Paper: PMC5952646
Source: Rummagene, which extracts columns of genes from supplementary tables. Genes are given as human symbols even where the study used another organism, and not in the table's order.

Column: 12888_2018_1725_MOESM1_ESM.docx-0-CINAHL_Plus_EBSCO; 12888_2018_1725_MOESM1_ESM.docx-1-Applied_Social_Sciences_Index_and_Abstracts_ProQuest
Caption: An electronic database search was conducted in January 20**1**  Final Search Strategy. The search strategy used for the systematic review, organised according to database. (DOCX 28 kb)
Genes (19): FAU, HTR1E, PSMD1, RPS13, RPS15, RPS16, RPS17, RPS18, RPS19, RPS20, RPS21, RPS23, RPS24, RPS25, RPS26, RPS27, RPS28, RPS29, RPS5

Column: 12888_2018_1725_MOESM1_ESM.docx-1-IBSS_ProQuest; 12888_2018_1725_MOESM1_ESM.docx-1-Sociological_Abstracts_ProQuest; 12888_2018_1725_MOESM1_ESM.docx-2-Cochrane_Library_3
Caption: An electronic database search was conducted in January 20**1**  Final Search Strategy. The search strategy used for the systematic review, organised according to database. (DOCX 28 kb)
Genes (18): FAU, PSMD1, RPS13, RPS15, RPS16, RPS17, RPS18, RPS19, RPS20, RPS21, RPS23, RPS24, RPS25, RPS26, RPS27, RPS28, RPS29, RPS5
